Gene lists read by software from the paper's tables and supplementary files (Rummagene). Names were converted to human gene symbols, whatever the organism studied; row order is not kept.

Genes (31): AHR, ARID3A, ARNT, BRCA1, CTCF, EGR1, ETS1, FEV, GABPA, GATA2, GATA3, JUN, KLF4, MAFG, NFATC2, NFE2L1, NFIC, NFKB1, NFYA, NKX2-5, NKX3-1, PAX5, PRRX2, SOX10, SOX5, SP1, SPI1, SPIB, TFAP2A, YY1, ZNF354C
Column: v1.xml-Table_2-TF

Genes (9): ACOT8, ACSL3, CEBPD, MANBA, MTA2, NR3C1, PPT2, TCP1, TMEM53
Column: v1.xml-Table_3-down-stream_gene

Paper: PMC5775928
